Paper: PMC11714244
Source: Rummagene, which extracts columns of genes from supplementary tables. Genes are given as human symbols even where the study used another organism, and not in the table's order.

Column: CTM2-15-e70160-s010.pdf-0-E
Genes (14): PLIN1 CTSG CDH1 TOP2B ENTPD5 MPO CHID1 MRPL57 ANTXR2 KRT80 CTSH HBD SHBG UGT2B4

Column: CTM2-15-e70160-s010.pdf-0-Unnamed_91
Genes (21): MYL6 MRPL46 GNAI3 BLOC1S3 UQCRH EIF3F DAD1 ZW10 BCKDHB CXCL5 PRKAA1 EIF3H MCCC2 GPSM3 IBA57 MRPS23 NDUFA6 PCCA PRKAG1 UQCRFS1 PDPR

Column: CTM2-15-e70160-s010.pdf-0-Unnamed_99
Genes (16): STARD3NL PIP5K1C HIBADH PDGFA BNIP1 LGALS3BP DSTN ABCF2 LETM1 SVEP1 FASTKD4 ATP13A2 EIF4G3 MFSD2B UROD DENND2D

Column: CTM2-15-e70160-s011.docx-0-Protein; CTM2-15-e70160-s011.docx-0-Ensembl_ID
Genes (27): SULF2 PTN CARD9 ARHGDIB GLG1 TARBP1 RELN SPARC CTSW LCN2 SND1 DERL1 COTL1 BAK1 PRKG1 PDGFD MICOS13 RELCH PDLIM1 TPT1 SVEP1 KPNB1 NPNT ARHGEF2 MAPK14 PF4 XPO1
